Paper: PMC6150794
Source: Rummagene, which extracts columns of genes from supplementary tables. Genes are given as human symbols even where the study used another organism, and not in the table's order.

Column: v1.xml-Table_2-Unnamed_0
Genes (8): CD19 CD27 CD38 CD81 NCAM1 OCA2 PTPRC SDC1
